Source: Rummagene, which extracts columns of genes from supplementary tables. Genes are given as human symbols even where the study used another organism, and not in the table's order.

Genes (312): LRRC1, CACNG2, PI4KA, PITPNM3, GPR19, GANC, RFX4, ABLIM2, SNRPD1, AASS, TSEN15, MICOS10, SLC45A4, TUB, ZNF383, SLC39A11, HRH2, SLC7A8, PCSK6, DLG3, CA11, SEPTIN2, SLC60A1, TMEM178B, PMP22, DMTN, FBXL7, C14orf132, PREX1, BTBD10, GPR37, NFE2L2, KCNAB2, PPFIBP2, APTX, GLIS1, GALNT18, KCNJ6, HMBOX1, PLD3, ARID2, NFKBIZ, EXOG, ITPKB, GINM1, HEPACAM, SPIRE2, CLMN, YIPF4, SMPD3, KIAA0753, DCTN1, CHD3, PKNOX2, WSCD2, CAMKMT, AACS, PI4K2B, FNTB, JPH1, NSD3, B4GALNT3, PDE2A, ZNF667, CDC14B, DNAH9, RNF220, ATP1A3, MAP6, LRP4, MRPL33, ERMN, SLC41A3, MTMR12, PICALM, PCCA, EHD3, KIF13B, SYT5, GABBR2, CBR4, CACNA1I, MTMR10, PACSIN1, GOLPH3, ARF3, CRYM, UCK2, ENPP2, GALNT14, SUSD1, ZBTB20, SLC24A4, SEMA4F, PPM1B, ELAPOR1, CAMSAP1, RASGEF1A, OPRD1, BSN, FHL2, CDH22, MZT2A, SH3TC2, CFAP298, TF, FAM107B, POU3F3, ARHGAP20, PLPP3, SRGAP3, ADAMTS16, KAT2B, KCNH8, PALS1, RGCC, SLC12A8, RIMBP2, ERBIN, RAD54L2, PRB2, CHST1, DNM3, NPC1, NPAS3, CLDN11, PLLP, PIP4K2A, LRFN2, TMTC2, PHACTR1, MEIS2, EPS15, ELF1, QKI, PLXNA2, C10orf90, TVP23A, PANK2, USP45, CLIC4, TRMT44, PLEKHA6, MYRF, ARHGEF9, SYNPO, DNM1, LSM8, PIK3C2A, TXNL4A, RNF111, CACNG8, SEMA3B, BBX, PGBD5, RUNDC3A, SCAMP5, TRMT1L, PRMT8, TMEM39B, RAB15, RASSF2, TSC22D1, AKAP5, CPNE2, ZCCHC24, CABIN1, MAP7D2, CECR2, FGFR2, GOT2, SH3D19, SLMAP, EPHA10, KCNK1, KCNK12, KIAA1958, APIP, DLGAP3, ZDHHC2, CPQ, IQSEC3, MYO1E, MEGF10, ZNF652, KANK1, SLC8A2, NSG2, TSPOAP1, TMEM151B, STK32C, REEP1, TMCC3, TSHZ3, GPATCH2L, ST18, BARD1, PTCH2, AP3M2, GPSM2, NFIA, CPLX2, HAPLN2, DOCK1, ATP10B, SLC5A11, FA2H, FBXO34, HOMER2, RBFA, VSTM2L, KCNG3, CACNG3, PWWP3A, CADM3, SLC7A6, BSCL2, RNF2, MFSD11, CNKSR3, BCAS1, ELF2, SLC6A7, SPTBN2, ATP7B, SLC1A3, GLG1, KCNIP3, INKA2, TMEM144, SPINT2, KIAA1549, GSG1L, HTRA1, SPTAN1, CTPS2, GLUL, TTYH2, GIGYF2, MITF, PPM1E, JPH4, ZNF717, MRPS21, SEMA5B, TTC3, AMER2, SMARCC1, ATCAY, PPARGC1B, LIFR, MTUS1, RBFOX3, P4HTM, ERBB3, SNAP47, BRD1, LRRC2, CCDC12, PARM1, SEC23A, ZNF430, NUCKS1, PHF11, CLTB, PEX26, SHANK3, ELMOD2, XRCC4, OTUD7B, ANKRD18B, NADSYN1, PRSS3, COX5A, ZDHHC18, AJAP1, NEURL1, PHLPP2, CDH19, GALNT9, MKNK1, B9D1, TANC1, ASB8, UNC5A, MKRN3, PDE8A, CAND2, TMEM132D, LRGUK, PPM1G, SCGB2B2, YWHAZ, PHF21A, NCKAP5, RAP1GAP2, GPRC5B, HMOX2, RALGAPA2, MAL, TP53BP2, MATCAP2, ZFHX4, DOCK5, FBXO41, UBXN4, PIN1, NEK7, JPH3, CSRNP2, ZNF528, PLP1
Column: ALZ-22-e72020-s004.xlsx-S6_pooled_celltype_degs-gene

Genes (885): CLVS2, MLLT3, TECR, NEK6, ITGA9, FAM222A, ZMAT4, BCAS1, TLCD3B, FGD2, RAD51B, GLDN, GRAMD1A, EFNB2, DIAPH3, SPIRE1, SLC35B4, FCHO1, SCHIP1, SLC37A1, KCNJ10, SH3TC1, TRIM35, MRRF, LAMA3, RCCD1, SHISA7, DLGAP4, INHBB, FARP1, TRNP1, AFG1L, ALDH3B1, JMY, KIF13A, ARAP1, SPTLC2, GTF2A1L, SHANK3, CELF2, TTC7A, PLXDC1, RASSF5, KIRREL3, SOCS2, NR2F1, GPR31, MAFF, TMEM50B, KIAA1549L, CREB5, PADI1, DNMT3A, CACNG3, BRD7, LASP1, SPC25, MT2A, UGGT2, SYT7, DOK4, CCDC33, NUFIP1, XYLT1, TMED7, KALRN, RNF144A, LIG1, PACSIN2, MCM4, LIPC, OGFOD1, PRKCE, OSTN, DNM2, NFIX, PLEKHA2, PUSL1, TMEM143, UBE2L3, STK3, CCDC102A, FMN1, PDCL3, AGBL1, MAGEF1, MARCHF4, TOX, E2F6, GPRC5B, BAIAP3, CDH20, PREX2, DUSP6, TBKBP1, PTPRN2, SH3TC2, HS6ST3, SLC10A3, MAP2, IFT43, PODXL, TNRC18, CHST12, PTPN23, SPCS3, EXOC4, ARHGAP31, PXDN, CFAP74, MEAK7, INSYN2A, ANOS1, FNBP1L, SULT4A1, GLG1, RMDN3, HMBS, CACNB4, PRMT7, LRP6, TBC1D22A, GLT1D1, CYRIB, TRIL, PEBP4, CHSY3, UXS1, CRYGN, SRI, TNNI3K, SSBP3, HEPACAM2, TEX2, ELAPOR1, FAM168A, AMZ1, CMIP, ELFN2, NGEF, PPP1R37, LYRM1, KCNQ1, PPFIA4, DNAH1, KCTD17, GPR137, RGS7BP, TCOF1, LIPH, ESRRG, NKAIN2, SFT2D1, SEPTIN4, LEPR, MOB1B, SLC9A8, SLC7A6OS, TNR, INPP5A, TSNARE1, BCAR1, BOC, ATP2A2, PHGDH, CD200R1, DRD4, TRPM3, NCOA4, TBC1D2B, WIPI1, CHST11, SYN3, PDZK1IP1, SLC39A10, MVB12B, ETV6, MLLT1, CATIP, VIRMA, LARS2, TSPAN14, SHANK1, MTHFD2L, PLXDC2, ARID3A, PILRA, GAK, ANKS1A, TMEM147, CACNA1C, PHLDA3, SRC, MDGA2, CASKIN1, CSRNP3, CDC25A, SH3RF3, SMARCA2, DCLK1, ABR, CCSAP, CYB561D1, DDX25, PPM1F, ITPR2, SPAG4, CNTNAP5, DLGAP2, MRPL48, CNIH2, ITGA11, MSN, GEMIN6, ANKRD39, PRG3, SDF2L1, MUC22, PNOC, CORO1C, EFNB3, RAP1GAP, THBS4, CRHR1, SPOCK1, DIP2C, EMC4, RTF2, CHCHD2, FANCG, ACTN3, LTC4S, TMIE, HERC3, MAPKAP1, NDE1, DAPK1, MTHFR, C12orf75, MYLK, RPH3AL, SLC6A1, MAFB, ARMC9, EPS15L1, PEPD, NRG3, MMP17, NUP93, BBS9, NHERF1, ADPRM, CEP250, KCNJ6, PRRC2B, ZNF613, CAMK1D, CXCL12, MYCBP2, PALM, SSBP4, IPO11, COG4, KHDRBS3, CCL17, NTM, CDK14, MUC1, TEAD1, RPS6KA2, TAGLN2, LMO2, KCNQ3, FAR2, ADAMTSL2, SUDS3, FGR, CDK8, MERTK, COMMD9, ITGB1BP1, IL36R, USP36, MAP6, TOP3A, TBCA, NUAK1, FOXO3, TMSB4X, DCTD, ABCC3, ZNF532, MYO1E, CNNM3, WWP2, WDR1, GOLIM4, TSPAN2, SEC14L1, SLC12A5, ARHGAP26, APEH, SPATS2L, ARMH3, DNAJC7, PRKCA, RNF212, EEIG1, TMEM232, PRICKLE1, PIK3R1, ESCO1, ADH7, CX3CR1, GUSB, BSN, PILRB, CLEC19A, RCN3, PRDM16, CDK5RAP2, FOCAD, ZNF630, TEX26, TK2, KLHL42, DACT1, EPN1, TCF4, MTMR2, RFX3, ERGIC1, CYP26A1, KIF3C, SMARCC1, PPM1H, RASGEF1C, AK2, AP1B1, SFMBT2, ARHGEF19, CDK9, RTTN, ST3GAL3, PGAP3, CDH12, SEMA6D, ARHGAP20, ARAP2, TCP11L1, HPCAL1, CNTN4, IER2, PACS1, ANXA11, AASDHPPT, FAM241B, DLG2, CATSPERE, LGMN, PLEKHG1, KDM4B, KCNB2, CSMD3, CD4, ATP2B4, DGKI, WNK3, CBR4, CAPSL, STMN1, RNF135, NRP2, MAP4K3, KIAA1217, TMEM63A, GGA1, SLC43A2, LCOR, ACTR8, UTF1, ADD2, ZBTB1, NAV2, PLXNB2, MKLN1, CACNB2, AKAP6, CTBP1, HIVEP3, EP400, NABP2, CD180, MAP2K5, CHI3L2, ALG3, PIEZO1, WNT16, RPUSD2, KLRG1, TM6SF1, GLUD1, DPF1, CYB5R1, TMEM106A, FYTTD1, FAM227A, PLA2G4A, CACNA1E, ELK4, CREBBP, IGBP1, TBC1D8B, AIG1, RRP1, HTT, HDAC4, MIS12, DIPK1A, LAT2, CIB4, CYP19A1, ZNF518B, CELF4, PROM1, CCN4, CCDC194, KCNC4, PLEKHG5, OTUB2, BBS10, EDN2, TRAPPC9, ITPKB, GNAL, PLCH2, ADRB2, SUSD6, PEX7, PPM1N, IL1RAPL2, GSDMA, ARFGEF3, RHBDF2, EPHA4, IFNGR1, KIF13B, TXNRD1, MAPK4, TOM1L2, BRPF3, SYNGR1, GYG1, ATP10B, CMKLR1, PRICKLE2, VASH2, FARS2, DLEU7, ANO10, ZNF860, NEDD9, GTF3C5, CD276, GPNMB, KDM6B, FAM110C, AAR2, MDGA1, PLCB1, OR52A1, ARHGAP35, CACNA1B, TACC1, STK40, COL23A1, ATAD3A, ELMO1, COL18A1, PAK5, LDLRAP1, ADRA2A, DHX36, KCNA2, CPLX3, SMARCAL1, CDHR3, RAI1, AJAP1, IQUB, PRKRIP1, CKB, P2RX7, PTAFR, SPRYD4, FFAR4, TMEM266, MPP7, NPLOC4, PLPBP, FILIP1, SF1, RNPEPL1, APOE, KIF21B, LAGE3, SDF4, GLCE, RAPGEF5, TRABD2A, PECAM1, ISLR2, NCK2, KIAA2012, ZNF350, TNIK, RBM20, ZFAT, TRMT1, TRPC6, CDH23, IFNE, EPB41L2, TRMT6, WSCD2, RNF4, LRRK1, EN2, PLAC1, PARP15, KRABD5, RASA1, RFTN1, RAPGEF1, GIGYF2, IKBKE, PLEKHA7, LARGE1, SLCO4A1, PBXIP1, CLPB, PIK3C2B, S100Z, SULF2, ST8SIA5, RNF157, KRCC1, SEZ6, MCL1, PLB1, SBF2, HMGXB3, RBFOX2, CTSH, MAP3K4, RXFP3, KCNN3, AVPR1B, GNG7, RNF166, RAP1GAP2, KCNH1, NAPA, LAMTOR1, LYRM7, PDCD2, SEMA4A, TIPE1, SKAP2, CREG1, RPL37, PDE1A, POP1, GNG2, PTMA, STIMATE, PLPP7, ZBTB20, ELK3, ZMIZ1, GADD45A, ANK3, NPRL3, CWC22, SLC8A3, SYT6, ATXN7L1, HMGA1, POU6F1, GMFG, ZMIZ2, CALML4, CPLX2, BTBD1, SRCIN1, LTBP4, DTNB, SEMA5B, ME1, AUH, SLC2A1, GGTA1, TPD52L3, CNOT3, LOXHD1, ZNF385A, ZNRF4, ACTB, USF2, EPHX3, TYW1B, ANTXR1, IFNLR1, LYZL4, RASL11A, CDH22, CHID1, STAT4, SIPA1L3, WDR37, CNTLN, EML6, DTNBP1, TMEM255A, GABBR2, BNC2, SMAD3, OR4N2, TIAM1, LDLRAD3, MYBPH, EEIG2, LMO1, PTPRF, GSE1, ZNF79, INHA, PHF21B, PKD2, SLC17A5, RAB31, PLEKHG6, TSPAN32, LAPTM4B, MICAL3, OGDH, CDHR2, PKN1, GNG4, LRRC20, UBTD2, TAFA1, PIANP, IMPDH1, ASTN2, AACS, HNRNPA1L3, ITPR1, PRR14L, TMEM108, TASP1, PHF14, RFC1, PLPPR2, ATR, AGAP3, GRM3, ANKRD6, VRK2, CXXC5, CALB2, DNA2, ST8SIA1, TBC1D1, MAPKAPK5, CTBP2, MTMR11, LRRC4C, DGKG, QTMAN, TTC7B, CYP4F3, SCN1B, HK1, ZSCAN12, ZNF703, PCDH15, TAL1, RBFOX1, CDH4, VPS18, IGSF21, TIPRL, FOXD2, CPNE4, DENND6B, TMEM132E, PFKFB3, EXTL3, CFAP44, BIN2, TUT4, APLP2, GAP43, KANK1, IL20RB, MAN2A1, TMEM176A, ADGB, HES1, BMAL1, QSOX2, NR4A1, PALD1, TEP1, IP6K2, INHBA, CELA2B, MYO18A, SH2D3A, NIPSNAP2, VCF1, CAB39L, C1orf216, PLXNA4, COL20A1, ACSL4, STARD3, PTGES3L-AARSD1, NOX1, INTS6L, PKHD1, MED12L, TIAM2, CASK, UTY, MACROD1, TANGO6, ATP6V1B2, ARL10, CKLF-CMTM1, TNS3, APOLD1, BCL2, UNC50, RAB27A, GINS3, FNDC3B, UST, CAB39, FKBP5, KATNIP, SLC12A6, SLC37A3, AUTS2, TLE3, PLEKHO2, SH3PXD2A, EDIL3, PHF8, RGS16, TGFB1, KLF5, PIGW, NCSTN, GLIS2, ADAM12, ETF1, AXL, MAP1LC3B2, RNASE6, EFCAB6, RPL26L1, GLIPR1L2, KIAA1671, SLC16A3, CAMTA1, GUCY1A2, SLC60A1, ZC3H3, NRXN2, NECAB3, NFIC, ZNF469, TMPRSS4, GLIPR2, KDM3A, SLC22A23, MEIS3, TESMIN, MGLL, PPP1R12B, ME3, PLA2G2C, CAMK4, PRKD2, POFUT1, MAPK10, NDST1, TOGARAM1, EMB, CA5A, RNASET2, ZNF423, ALKBH5, ZNF362, DNAJB13, ATXN1, STON2, EML5, TMPO, SHISAL1, PGBD5, INKA2, FOXK1, PTPA, ITGA5, ADRA2B, CHRNA9, FYN, SLN, ABHD6, ZHX3, CCDC71, SH3BP1, ATOX1, FAM219A, TMTC1, TIMP3, XXYLT1, FOXK2, USP27X, TXNRD2, LSP1, RGS10, PRKAG2, ACSF2, ADGRG6, TRAF3IP2, HEPACAM, ANGPT4, ZNF317, DEGS2, USP13, PDE10A, CELSR1, AGBL4, WHRN, IRAK2, KLF7, EXOC2, TSPAN5, ADGRB1, UBE2Z, CHST8, SHPRH, PPP6R1, LYST, EPCAM, MAP1B, KCNIP2, LSAMP, MTG2, CARMIL1, SIGLEC1, BIN1, TMEM186, SAMD4A, JARID2, SCARB1, TENM4, SORL1, IL6, ZFHX3, CORO2A, APOC1, SORCS3, SRRM3, PDCD10, LRRC8B, OFD1, PRR20G, DNM1, TLDC2, DLG4
Column: ALZ-22-e72020-s004.xlsx-S10_common_daps-nearest_gene

Genes (2304): GRM3, GOLM1, NR2F1, MYCBP2, CFAP92, CWC22, ALK, IGBP1, YTHDC2, KLF6, DHX15, GJB5, CATIP, LIMCH1, ARHGAP23, ASAP3, CEP112, FOXO3, TBKBP1, LRRC8B, PAK5, MARCHF4, QSOX2, DNER, E2F6, PRR20G, ARHGAP6, HDAC4, PLS3, H6PD, SCUBE2, STMN1, TMEM147, CACNB4, CRB1, POU2AF3, CHRNA9, MYO7A, RTKN, SHD, GRAMD1B, FAM81A, LCOR, GNAI1, SYT8, ANKRD6, BTBD1, PTPRK, NSG2, ZNF148, TXNIP, PDE2A, PLEKHF2, KIAA0825, RASGEF1C, IKBKE, PPIL2, ANO10, PLEKHA2, APBA2, ARAP2, SLC24A4, GRAMD1A, GIGYF2, TYW1, SPNS2, PARD3B, BMAL1, PIK3CA, ITGA9, JPT2, AHDC1, DDX25, RFTN1, PHC3, NUFIP1, RGMA, SHISA8, MARVELD1, PTGES3L-AARSD1, TTC7B, KIF25, CCDC171, UBE2I, NETO1, SMIM17, FAM124A, S1PR5, TMEM63A, FAM180A, GAL3ST1, TUT4, ACAT1, PPP2R5C, GRB10, BEX1, H4C5, ACLY, FAM171A1, CHCHD7, SYT17, GASK1A, UFM1, ECE1, ARFGEF3, ST8SIA5, RHBDF2, NEU3, BMPR2, GARNL3, MOB3C, USP36, FERMT3, PRELID3A, RPH3AL, GTF3C5, ZNF428, SMG6, SMARCA2, KBTBD8, TMEM151B, SLC37A1, EPB42, RAP1GAP2, TBC1D2, AP1B1, LIPC, RPL37, NR2E1, PCSK1, DENND1C, INF2, PTPN5, HPSE2, NPAS2, PLB1, PPP2R2C, ANXA11, COL23A1, DPP10, CNTLN, PLCB1, OLA1, CDK14, ITGA5, FBLN2, TMEM108, USH1C, CDC25A, KIF21B, SLITRK6, MIS12, BCL3, SEMA4A, DIPK1A, CFAP74, UNC5A, FXYD6, MEAK7, CDK5RAP2, CCDC61, SEC24C, CHTOP, SPPL2B, OLFM2, RASL11A, FBXW4, MFHAS1, NID2, LRP1B, AVPR1B, SFT2D1, TRIM2, NTNG1, AFAP1, PECAM1, NRXN2, HTR7, PEPD, CCNQ, ZNF532, RNF180, ARHGEF10, RBFOX1, SLC6A6, ELN, HS3ST5, PIK3CD, COMMD9, BIVM, CDR2L, TSPAN17, TAL1, CLP1, DLGAP1, PLA2G6, ARHGEF15, PIP5K1B, FAM227A, ATP10A, TPCN1, HMGA1, PLPP3, RCAN2, POFUT1, AAR2, GPIHBP1, BIN1, SAMD8, COG4, LRP4, NRXN3, SSBP4, AACS, PTPRA, GNAI2, EMB, ATF7IP, PLAC1, SORCS1, ADORA2B, MCHR1, CACNA1B, MAGI1, HMBS, ARHGAP11A, BCAS1, PIK3C2B, ADGRL3, ALDH1L1, SAP18, NSUN3, MICAL1, KATNIP, SEC14L5, MAP3K7CL, MATN1, CABLES1, ALKAL1, EDC4, WSCD1, ABCB9, RNF144A, CAST, UBTD2, HIP1, CAPZA3, MYLK3, SLC2A1, PTGES, ABCC4, WASF2, PFN2, MGAT3, PRMT2, C2CD4D, SCN8A, GARS1, PRKCE, FSTL4, BCL11A, DNAJB6, OPRM1, SRCIN1, UBE2L3, SOWAHC, ARK2N, XXYLT1, NAV3, RAI1, WDR1, RGS16, AUH, APLP2, DAPK1, UNC5D, DOK4, HHAT, F13A1, FOXK2, ARID5A, STIMATE, PCED1B, CCDC85C, TOGARAM1, KIAA2012, PLXNB1, IL1RAPL1, TRIM35, BNIP5, TEX22, RIMS3, SLCO3A1, SMARCAL1, THEMIS2, ESCO1, LY6E, SOX13, CHLSN, ACACB, PGGT1B, TECR, CCDC88C, RNF157, FAM120B, FARS2, EFR3A, PPP1R37, MAP1LC3C, TMEM184B, CYRIB, PRKAG2, CRMP1, CHRNB2, TMEM132E, OR4N2, ZFP82, ADCY3, BRPF1, KCNQ1, ZMYND10, USP27X, KCNC4, SPC25, ZNF536, KLF13, ITGAV, NAV1, HDAC11, NR4A3, BICC1, NTRK2, PRR18, ST3GAL3, POLN, MARS1, NCAM1, TMEM266, TULP4, MAEA, FFAR4, PHF19, PINX1, ROR1, ORC3, CDC14B, CRTC1, GPR37L1, H4C6, DLGAP4, ZNF224, SRGAP1, CUL4A, ZFAT, FAM133B, NCOR2, RARA, IER2, VSTM2L, EXOC4, CYP19A1, PAX7, BBS10, COPG1, SYT7, MTMR2, ADAM22, STN1, PLA2G2C, TGFB1, CMIP, PHTF1, TMEM278, ENSA, SLC45A3, JAKMIP1, CCNG2, C1orf216, ATRNL1, ATP6V1B2, CRHR1, NCALD, RAVER2, TGIF1, MDN1, PPFIBP2, ADAMTSL2, TMEM232, FLNC, CSMD3, LMO1, PTCH2, TMEM98, ADAM19, ALKBH5, DDX54, ABCC6, PDCD10, GPRC5B, MACF1, ZNF256, PTPRB, B3GNT7, AUTS2, AP1S1, SYT6, PLAAT3, PPP1R16B, TLCD3B, PHF21B, PLLP, DPYS, CA5A, VXN, NOXO1, PRKRIP1, ACOX3, PAK2, PRKN, ELK3, NCK2, CBR4, TMEM132B, PTAFR, LOXHD1, MAP2K7, KCNIP2, TRIM65, TDP1, INSR, NCKAP5, NKAIN2, ANKRD33B, IL36R, ARMH3, DENND4B, ITGB2, VN1R5, GREB1, PLCXD2, SLC12A7, CPM, TTC13, ASIC2, BRPF3, VAT1, LAMC2, ILDR2, BABAM2, CD180, TBC1D2B, PIAS4, ADGRG6, NFATC2, MRRF, NTNG2, MAPK1, IYD, LYST, MARK4, TAGLN2, CD99, PRUNE2, B3GALT6, CIB4, TAFA4, TASP1, ACOX2, MRPS22, IQCK, ADCK1, PNOC, PRCC, KCNH8, ZFHX3, SLC60A1, CMTM5, ACTRT2, HERC3, PTMA, CDH13, ITPKB, PALD1, ATOX1, RERE, BCOR, CCSAP, SCN2B, NSFL1C, UGGT2, IFT43, PSMC6, ALPL, TLDC2, BCL2L13, PLXNA2, JCAD, MSI2, RMI2, ZNF79, LPP, ATP11A, H1-3, PCOLCE, NRIP2, PLEKHA7, NOTCH2, FAP, TAFA5, RFLNA, GPT2, LRRC75B, ANTXR1, COL18A1, GPAT3, FOXRED2, GFPT2, RPH3A, MTMR14, SYT1, MCF2L2, LRP6, GNAO1, TRAPPC12, APOC1, SLC43A2, MKNK1, ECHDC3, AKAP6, ANTXRL, CEP250, SLC6A1, SYPL1, PRG3, TF, STAT4, BEX4, KDF1, TMTC1, ERCC5, MAPKAP1, ILF2, RRP1, TBC1D4, CSRNP3, MAST4, CELF2, TXNDC11, S100A7, NDST1, THBS4, GGA1, ELAPOR1, PTPRT, ARHGAP35, KANK1, PPM1H, RFC1, KBTBD11, PRKD2, TSPAN2, CTBP2, EEF2K, MRPS27, CHI3L2, SF1, ALDH3B1, CTBP1, C2orf92, MAN1C1, HS6ST3, SRI, ZBTB8A, KLF12, LRRK2, ELMO1, KAZN, IGSF21, CSK, EDN2, TIMP2, SAMD4A, ADCY1, GRIA1, ALDOB, ARHGAP28, GALK2, PTPRJ, DHRSX, HMCES, MICU2, ZNF860, ADGRB3, LRRC4C, DIPK1C, ERLN, GJB3, NPHP4, DAB1, SLC16A6, CENPF, TYW1B, FAM124B, KCNK3, LRP2, CAMK1D, C16orf95, LTC4S, PPP1R12B, KDM6B, TRMT6, DLGAP2, EPCAM, TNS1, LDLRAD4, SLC15A4, ATP8B2, GAK, VPS18, LGI4, CBX5, CCSER1, PACSIN1, FOCAD, CSMD1, ARSI, UROS, GET4, TSNARE1, RBFOX2, IQUB, DGKA, TNIP1, RFK, PGAP3, SCHIP1, ANAPC1, PTPRF, CFAP95, ACADM, PREX1, CACNA1D, ADAM17, RGS12, BCL2L2-PABPN1, CLUL1, ZNF512B, FBRSL1, TMEM178B, CRNKL1, SLC22A23, PARP15, TSPAN14, PLEKHA6, TRABD2B, FGFR3, SUN1, ADRB2, NTM, CLVS2, AK2, LFNG, GABPB2, NDRG4, SHISA7, KIF13A, S100Z, TAFA1, PTPA, C3orf80, SMIM20, SLC35D4, MVB12A, MYT1L, ACHE, ITGA2, DNAJC7, FUT9, ZAP70, XYLT1, BCL2, RGS10, FAM219A, ARHGAP39, MEIS3, ZNF462, GMNC, ESR1, AFG1L, TBC1D10C, BRSK2, PRKCA, IGF2R, SEC23IP, VIRMA, AIF1L, PHF8, SMIM8, SERTAD1, EXTL3, PLPBP, KHDC4, AHRR, COL19A1, ELAVL3, SELP, SCG2, PLEKHF1, IQGAP2, TACR1, PMM1, REEP1, CDH20, WHRN, AANAT, H2AJ, USP2, COL4A4, LAT2, DENND1A, RNASET2, SHFL, CERCAM, SORBS3, NFIC, AMPD3, TRIM62, IMPDH1, ZNF93, RYR3, EGF, DTNBP1, NIBAN2, ATP8A2, MEGF9, H2AC15, CHST8, FRMPD3, JARID2, DRC11, ATP10B, SYT13, DTWD2, RCAN1, BLOC1S4, FARP1, CHIT1, CDH4, NFKB2, KLHL42, RAB27A, BRD8, PIM3, SRFBP1, CPNE5, TPRN, A4GALT, RCL1, C10orf105, TCF4, CCDC71, ERBB4, RNF220, SMIM12, ACSL1, SAP30BP, ZFYVE27, MAP1LC3B2, RARG, CD200R1, MICAL3, ZCCHC24, C1QL1, CERS6, UBE2QL1, NPAS1, RAB11FIP5, SMOX, SULF2, OPCML, BCKDK, ANK1, RPL29, ZNF334, PSD2, KHNYN, ISLR2, CACNA1I, ZEB1, IL20RB, APEH, IP6K2, STRA6, NPS, NINJ1, TIPIN, KLHL25, KCNH7, TRIM59, NHERF1, TAOK2, SIRT6, SLC2A9, KIAA1614, ACTMAP, DOCK1, EPHX3, TRIM28, CRYGN, SSUH2, DRAXIN, LMCD1, SORBS1, CAPN9, CLTB, KHDRBS3, GPRIN1, TYMS, CALML4, TXNRD1, CYB5R1, P3R3URF, PRMT7, ZNF518B, FXYD2, RBSN, MDGA2, PUSL1, IRF7, CCNY, GRID1, U2AF2, LSAMP, ZBTB40, URM1, LEMD2, LASP1, SYN2, TAC1, MOCS3, TMEM191B, RASL12, PDE1C, GLIPR1L2, STARD5, PCTP, DSCAML1, PKNOX2, MAPK8IP2, APMAP, POP1, ATP6V0E1, FILIP1, PODXL, ADCY2, SP140, SRC, CHST11, NCSTN, LURAP1L, SMAD7, CXCL12, TECTB, DPF1, SP7, SPTBN4, TOP3A, SAR1B, RNGTT, TRNP1, TMEM50B, PYY, NECTIN1, HSD11B2, MYO1E, NAPA, ADARB2, ARL5B, RAD51B, CASKIN1, TMPRSS4, SURF4, MRPL48, ZNF487, OPRD1, GRK5, GFAP, EAF1, TBL1X, NT5C1B-RDH14, LGMN, ATP6V1C1, PRICKLE1, ZNF771, POLR1A, IP6K3, PAK4, AGAP3, GDPD5, PIPOX, LARGE1, TRPC6, SH3GLB1, ARHGAP26, SLCO4A1, PSCA, SLC66A1, TRIP11, RBP2, RET, TENM3, B3GNT9, KIAA1217, TACC1, RAD50, TEF, PRKCD, EEIG2, TENT5B, USP31, NECAB3, SH2D6, WDR47, CATSPERZ, HPCAL1, CAPN13, UNC79, SULT4A1, RRP7A, PROM1, CFAP20, PDZK1IP1, MED12L, UBAC1, NANOS3, NCOA1, MICALL2, C16orf96, STYX, STK40, SHISAL1, LRRC20, MAPK9, TESMIN, EMC4, CAPSL, EPS15L1, SLC7A14, TEX26, NRG1, PDE4D, RCBTB2, GTF2A1L, KCNJ10, GRIP1, ZNF30, TIMP3, NPTX2, ZNF98, ADRA2B, OTUB2, ACSS2, CATSPERD, SH3BP4, KRABD1, ANAPC16, FA2H, NNT, COL9A3, BMI1, EPB41L2, COX19, IGF2BP2, EDA, IGDCC3, DKK3, ZNF302, PPP6R1, ARPP21, COA6, SNORC, SLC8A3, FES, ETF1, LIPG, ALG3, FAM241A, GRIN2B, CDHR3, ANKFY1, GLG1, PLD5, ARNT2, MAGEF1, PARK7, PPM1L, SUSD1, RAPGEF5, PAK1, RILPL2, EPN1, TLE3, COL22A1, TCP11L2, CELF4, ARAP1, ELK4, NRN1L, CACNA1S, CFAP52, ATP2B2, PIANP, GOLGA8A, MACROD1, SYNE3, ANKRD39, ACTN3, DNAJC6, NMUR1, NELL1, CRYBB1, OSBPL8, ERICH5, TINCR, SDK1, GAP43, PSD3, TREM1, GDAP2, TNR, CALB2, KIDINS220, SBF2, TBXAS1, ZNF385A, IL6, CALY, COMT, PXN, KLHL31, MAP6D1, PGCKA1, KIRREL3, COL4A2, TBC1D8B, PPFIA4, RAB33B, TRPV3, ZMAT4, GBGT1, AGBL4, CNTN1, ADGRG1, TPT1, NME4, ACO2, CALN1, CRIM1, SHANK2, VPS41, ADGRV1, LDLRAD3, NBEAL2, GALNT18, CLDN18, LSM14A, TSPO, CHRNA4, CORO1C, TENM2, ATXN7L1, PJA1, PHLDA2, INVS, ARHGAP22, SMAD3, RTL10, ANXA6, CHD7, ITGA11, SFMBT2, MPP7, DDX60L, PI4K2A, LPIN1, KLHL32, PKHD1, UNC5C, TSPAN1, SLN, ZNF469, KLK5, PPM1N, DDB2, RCN3, BAHCC1, RGS7BP, NFIX, CAMK1, PPFIA2, KCNN2, TRAIP, CRTAC1, INAVA, SLC25A37, AGBL1, PGBD5, RELN, PACS1, HCN4, FAM184A, LARS2, LHFPL6, MUC5AC, TSPAN15, JMY, FAM241B, GABRB2, CCL17, S100A1, FAM78B, PHLDA3, ZNF703, LRRC74A, MYADML2, ATP2C2, LIMS2, SSC4D, PLCL1, DNAH1, QTMAN, PILRB, NOLC1, CST2, NEXN, ACSL4, TTLL11, NAV2, HRK, TARS3, NRDC, NDUFA10, ABTB1, FMN2, TACC3, SNX20, MIMS2, SH2D3A, TWIST2, SLC8A2, NEURL1, ZNF282, SLC39A10, RPAP2, TAFA2, MCL1, TXNRD2, SULT1A1, LIMD1, CPB1, EFNB3, CHST12, TMCC2, NPRL3, NIBAN3, LHFPL5, SDF4, MAFF, HMCN1, PLXNB2, NOTCH1, ARHGEF37, PLXNA4, PWWP2B, ZNRF4, AMPD2, MAPRE2, H4C2, PRKAA2, GATA3, LRAT, SEPTIN4, LLGL2, CHCHD2, TTC23L, GFOD2, SORCS2, LTBP4, CLEC19A, RBM47, DGKG, TMSB4X, ANKRD29, EFCAB6, PEX6, RPS6KA1, KCNAB1, CNNM3, GRIN2A, DLEU7, PKD2L1, MACROH2A2, PDE1A, DTNB, ABLIM1, LZTS1, ARID3A, CD81, FAM222A, SNX15, TRAPPC9, PILRA, GLDN, SLC27A1, SMIM3, FGF1, SUDS3, NABP2, AHSA1, HMGXB3, SPTBN1, NUP210, SLC35E1, STK3, MGAT5B, PKD2, PREX2, OSBPL5, RHO, PALM2AKAP2, PLEKHG1, HTT, UST, GTF2IRD1, KIF26B, PLA2G2E, SIPA1L3, SMUG1, DNM2, TIAM2, SEPTIN5, KLHL29, TSPAN13, PDPR, KCNQ3, CSTF1, CPEB4, FCHO1, RUNX2, MDGA1, NCS1, JAZF1, ME1, VPS13B, ARL10, HDHD5, MLXIPL, LAPTM4B, MEGF6, WNT3, MVB12B, LCN15, FMNL3, CNOT3, MLLT1, ENOSF1, AGPAT4, LTBP1, CBY2, CPPED1, TCP11L1, CEP126, ADPRM, UTF1, PYROXD1, PLXDC2, INKA2, DCP2, SPMIP1, CHRNA1, TYRO3, PIEZO1, RAB23, RUNX1T1, DPH1, CIROZ, MEIS1, DAZAP1, KCNF1, HRH2, ZNF630, MAP2K5, CRB2, SHANK1, BCL9L, PKLR, GPD2, ZFPM2, FHIT, NUAK1, SYNPR, ZBTB38, TMEM176A, ELP3, DENND3, BEGAIN, MTMR7, DLST, NLGN4Y, WIPI1, CYRIA, MAFA, SAMD4B, RPTOR, ANOS1, MAP1B, EDIL3, FMN1, FADS2, LYZL4, SCN11A, RBM20, EVL, SLC12A3, NOS1AP, TBC1D1, FOXP4, ST8SIA1, ADRA2A, AJAP1, ZFYVE28, HS3ST4, NEK11, SLC38A12, CUX1, PTP4A3, HDAC7, DNASE2B, SCARB1, IL12RB1, SLC12A5, ACTN4, BMP8B, DGKI, FAM174B, PCDH15, TENM4, RPS6KC1, KIF13B, RALGAPA2, MAN2A1, ZNF326, PARVB, CAB39, CCNJL, BOC, ZNF202, PDCL3, ADGRD1, ADAMTSL3, EHF, CPOX, IL4R, OAF, FOXK1, CYP27A1, PLEKHA5, RAB40B, BRINP1, SUSD4, OLFM1, ATOH8, ZDHHC1, RMDN3, HINT3, ITGB1BP1, HHIP, ZDHHC13, ELAC2, LSP1, COLGALT2, CCN4, LMO3, TIPRL, SLC25A42, UBL3, BHLHE22, SDF2L1, UBAC2, OFD1, KCNT1, RAB11FIP4, WSCD2, ZNF559-ZNF177, CLPB, PPP2R2B, BASP1, MMP17, WDR37, ANP32A, FYN, DPYSL2, SORBS2, KALRN, CFAP44, SLC7A6OS, SEZ6, DCPS, LTBR, ARHGEF4, SH3BP1, PLA2G4A, PROCA1, GADD45A, TSC22D4, RYR2, FBXO46, PTPRS, ALDH1A1, KCNQ5, GTSF1, MAP6, PTPN13, SYNGR3, DAG1, OGDH, UBB, APBB2, KIAA1549L, IQSEC1, DGKB, RIMBP2, C1orf159, CRKL, TIAM1, CD82, EIF4E1B, YPEL2, COL9A1, SLC24A3, CYP26A1, APBA1, ERICH6B, COX15, INPP5A, PCDH1, HM13, PLK1, PBXIP1, CREG1, SH3RF3, CAMSAP3, ELFN2, RASSF2, NKX2-2, MRAS, AFF3, DYSF, SARM1, ITPR2, TMIE, SERPINF2, PTPN4, COG6, PPM1F, CILK1, SLC39A14, PARP1, ASXL3, DNAJB12, UNC5B, CNGB1, WNT7A, IGSF9B, CNDP2, KRCC1, TMPO, EPHA10, DUSP16, MAX, CPLX3, NRG3, PRIMA1, TEP1, UTY, APP, ITM2B, KLRG1, ZNF823, ODAD1, CHD6, EXTL1, KDM3A, L3MBTL4, R3HDM2, SLC37A3, GALNT2, GLIS2, INHBA, ACTB, RAB6A, OR2B11, P2RX1, FAM110C, CACNA1C, C1orf210, CYB561D1, FRAS1, ZSWIM5, DRD4, MOB2, SLAIN1, TECTA, GAB2, TFCP2L1, SLC17A5, TMEM255A, GLRX3, ZNF574, TOM1L2, AGO2, CBX2, HJURP, NFATC1, FBXL4, CNIH2, CCDC27, RTF2, MYBPHL, UPB1, SYT16, NAPG, PDE4A, IL26, TK2, FERMT1, ATXN1, LYRM7, CD276, LIPH, SRP9, MAPK8IP1, KIAA1671, NEDD9, ADAM12, KLF7, BNC2, DLG4, NFKBIZ, CACNA2D3, NPTXR, KLHDC8A, POLR2F, SOCS2, PRICKLE2, ZNF251, FMNL1, EFS, KNL1, PLPPR2, RXFP3, MFAP3, PCSK5, LRRN2, MUC22, TCAP, DHX36, MYLK, GNAS, LAMTOR1, TSPAN5, MLLT3, ARHGAP31, SH3TC2, EXT1, GARRE1, ABCC3, HES1, MYADM, THBS2, GDF15, KCNJ6, GNG4, SLC9A9, SLC22A5, CPNE4, ITPRIP, DEPP1, PRKD1, IER3IP1, RIOK1, ZDHHC11B, EIF2S1, DACT1, LRP11, GPR31, SLC6A9, EPHB2, WASHC2C, C13orf42, GOLIM4, DAGLA, HIVEP3, BMERB1, IGFBP4, DNAJB13, CHST1, LGR5, HSF2, WWP2, TTYH3, PCMTD2, TTYH1, CXXC5, SAFB, AHCYL1, CPLX1, MAPKAPK5, ZNF816-ZNF321P, AASDHPPT, TUBGCP6, PRRC2B, ENTPD6, NUAK2, ZMIZ2, CMKLR1, VWC2L, SMARCC1, TECPR2, MYO3B, BRK1, RPUSD2, SHISA9, LMF1, LRRK1, PDCD2, NPEPL1, RAPH1, SF3A1, BANF1, ZNF354C, CNTNAP5, VAT1L, CACNG3, C1D, OCM, CHAF1B, CPLX2, DCTD, TMED3, BSN, CRYBG3, NMD3, ST18, NACC2, CTIF, CSGALNACT1, MIDEAS, NAA60, GPNMB, DENND6B, EEIG1, DIP2C, TTLL8, FAM168A, NEK1, CCDC57, TAMM41, MAP4K3, GPN1, CNTNAP2, USP44, CCDC194, ADARB1, ZBED4, CAMKK2, IPO11, GDAP1L1, AOAH, SHMT1, SPRYD4, SSBP3, CNTN4, ECT2L, LPAR1, PLCH2, C5orf58, MOB1B, MYCL, DNM1, DCLK1, POMC, FGR, DNA2, STXBP5L, CNTN3, ZNF280A, GAR1, DKK1, RORA, PLEKHG5, RNF111, PARD6B, CDC37L1, KCNK9, CAPZB, NR4A1, ATOSA, FGD5, PACSIN2, CABIN1, NFIA, TRIL, DUSP10, CYP4F3, GSDME, AIMP2, SYN3, FKBP5, CNDP1, PDZD7, RASSF5, FAM151A, ANKS1A, DMKN, TJP2, AP3M1, BCAR3, MCAM, CADM2, NFASC, DLG2, SEC11C, RXRA, ZNF609, TNIK, POU6F2, SLC25A51, MOGAT1, OCA2, RUFY1, AKAP19, P2RY1, TNRC18, ANKRD63, CUEDC1, CALM1, MYPN, B3GNT6, CARD10, SPON1, SEMA7A, ARSF, NEB, CAMK4, SGTA, TMEM53, JAM3, ATR, OR52A1, CACNB2, DDR2, PNPLA7, SPCS3, CD96, INHA, VASH2, PIBF1, TEX2, TCOF1, NOXRED1, ZFP90, NUP93, PTPRN2, MUC1, CHSY3, STK10, PFKFB3, MITF, SPATS2L, TMED7, GNA13, CC2D2A, EEPD1, BCL11B, MTMR11, WFIKKN2, DOC2A, KCNIP3, PFKFB2, SPAG4, CEP295NL, PLA2G4C, MYL10, IL36B, KIT, TEX29, AP2A2, CUL1, BDH1, INTS1, TTLL3, ACTR8, DISP2, SCAI, CREG2, SH3PXD2A, SENP2, CAMTA1, RETREG1, CKLF-CMTM1, TPD52L1, KHDRBS2, INHBB, MATN2, LHPP, RBMXL2, IRAG1, LSM4, GNG2, SLC5A11, KCND3, SDC2, MAG, TBC1D8, SLC16A7, SEPTIN11, GNAL, GJC2, SOWAHB, EPN3, PTPRR, RBBP4, GLUD1, DST, AAAS, FRMPD2, SLC22A17, CLCN6, MT2A, SMOC1, VANGL1, KNSTRN, NEURL1B, NFATC2IP, ZIK1, LAMA3, KCND2, KANK2, IQANK1, CDK9, GUSB, DIPK2A, TFEB, OTUD7A, IGDCC4, RPS6KA2, IL1RAPL2, TTC24, MBP, OGFOD1, SEC14L1, ARRB1, PTGR3, SHLD1, TAP1, TRIM22, THRB, ANKRD60, CRYZL2P-SEC16B, EPHB1, LHX4, UBE2Z, OPN4, GSE1, TBC1D7, CDH12, INPPL1, ZNF613, SORL1, MARCHF10, COL20A1, CYYR1, PHF14, CCDC106, ASAP2, STK35, CD93, MINK1, CLASRP, TBC1D13, INSYN2B, KIF5C, PSORS1C1, MLPH, PDZD2, DSCAM, RNF166, OSBPL9, TRPS1, ITPK1, CCDC102A, IGSF3, OSBPL2, POLR3E, SLC38A11, CAPN2, RAPGEF3, SPOCK1, MAP2, PEBP4, LINGO3, UTP6, B3GAT1, ATP2A2, SLC6A11, NPLOC4, CHMP7, COPS7B, PLPP1, PARD6G, POM121, RAP1GAP, ANKRD55, PRLR, BCAR1, CDH22, GLIPR2, CHD9, BBS9, WNT16, ABTB3, ZHX3, GPR137, N4BP3, MYO5A, ATG16L1, SPMAP2, ZNF317, AADAT, ZSCAN12, TEAD1, MAP3K5, MERTK, PSMC5, XKR4, TMEM131L, PPP1R3B, CTXN1, TCEAL1, RPL26L1, TFDP1, CDH18, CCBE1, CCDC33, MAL, RASGRF1, KCNJ5, ITGB8, NLRP14, CTNNA2, PRKAR1B, NR2F2, SIL1, ADGRD2, ABHD2, CREB5, EML6, ACOXL, GSDMA, SGIP1, KCNN3, PRDM9, ZNF423, RHOB, EMC10, HEPACAM, PTGDR, SCN1B, THAP4, SPC24, ME3, C2CD4A, INSYN2A, ESRRG, CTSH, APIP, UNC93B1, ANK3, SLC14A2, ABCC8, TEDC1, NEU2, CPA6, KCNA2, CFAP97D2, POPDC3, CREBBP, C21orf91, MCUB, COL15A1, CELA2B, TG, TCEA3, GUCY1A2, TTC7A, POU6F1, MMP24, KIF3C, SAMD14, CYBRD1, TAGLN3, MGLL, PTPN1, ADD2, PPP6R3, RADIL, INPP5D, DGLUCY, ZNF484, FBLN5, AKNA, SHANK3, PRDM16, UBALD2, LRIG1, TCEAL5, TTLL4, AMZ1, SLC17A9, PLEKHO2, TCEAL2, LRRC55, EGR4, DHH, VRK3, IFNGR1, AMOTL1, SENP5, LIG1, SLC10A3, UQCC2, LBH, ITPR3, HOMER2, ASTN2, ADH7, SLCO1C1, LRRC27, PPP1R1B, CEMIP, EPHA4, STARD3, ZC3H11B, EBF2, ZC3H3, SPIRE1, CHST3, NPHP1, SIGLEC6, DENND2B, PLA2G4F, TSPAN32, ZNF331, CHSY1, ANO7, SLC16A3, APC2, ABR, HK1, RNPEPL1, PLXND1, AGAP1, FABP7, ROM1, NAE1, DNAJC11, CHN2, GOLGB1, C1QTNF4, DNAJA2, SYNJ2, CDADC1, MKLN1, KDM4B, SPSB4, ZDHHC14, PITPNC1, HECTD2, CATSPERE, ITGB4, ADCY5, MSI1, MRGPRF, IMPACT, CPS1, SLC15A3, RGS4, BTBD2, CALCB, GSN, DHCR7, SLC22A11, WNK3, C6orf89, SYT9, AMOTL2, RIMS2, DUSP6, TMEM273, HES4, ZNF362, CARD11, KIAA0513, NIPSNAP2, DOK6, CCL25, LEPR, HEPACAM2, NAALADL2, TBC1D22A, SLC25A48, WBP2, SHC4, SHPRH, ZNF276, SPATS1, GP9, SGK3, CNTN5, AKR1B1, RCCD1, CDH23, MPRIP, MRPL44, VGLL4, RNF212, MSRA, CTSB, SYNGR1, SLC9A8, SNX29, SLC20A2, ANKRD66, PRDM11, PIK3R1, TLL1, FDFT1, CDH8, TMEM229B, ZBTB7B, SEMA3B, SPINT2, ZCCHC2, TPD52L3, KRABD5, GGTA1, BCKDHA, PIMREG, C10orf90, MAN2B2, TRPM3, ZNRF3, P2RX7, DEGS2, AIG1, SEMA4G, TNN, ADGRB1, NRM, CPT1A, ATAD3A, CDHR2, LYRM1, TERF2, CIAO3, PPIL1, ITPR1, PDE10A, LDLRAP1, RTTN, ZBTB20, FBLN7, KIF19, RAB31, ANKRD11, MYO15B, PADI2, SPRED2, RAD51, KCNH1, TNIP2, MTHFD2L, VRK2, ISG20, TRMT61A, TRIM44, CKB, SUSD6, EP400, MAPK4, MTG2, ARHGEF6, ARPC2, TNS3, BTBD9, SPTLC2, ZNF66, PTPRG, PKD1L2, RAP1A, SLC24A2, SEC24D, ITGB5, SORCS3, CYB561D2, TOPBP1, TMEM186, SEMA5B, FANCG, KCTD13, PKN1, LAYN, EFCC1, GCK, CORO2A, DBT, MAP3K4, KCNB2, LRCH1, GAS2, EHD1, GLCE, VCF1, TMEM143, SLC26A9, GRIK2, PHGDH, EBPL, FNDC3B, IFT122, CDC20B, FARSB, FAM178B, CYSTM1, NSMCE1, GRIK1, CARMIL1, SMIM38, RUNX1, PRAG1, TPO, TANGO6, TANGO2, KCTD17, COBL, CACNA1E, FRS2, ARMC9, KCNB1, BAIAP3, GTF3C1, CRLS1, UNC5CL, FBXO2, CNR1, DLX5, MAJIN, SLC12A8, TLCD5, TOX, NPDC1, PIEZO2, GINS3, PEX7, TANC1, INPP4B, EXD3, CD38, TIPE1, ZMIZ1, UBXN2B, MYO18A, INTS6L, GLT1D1, PLXDC1, GYG1, PNPLA3, KCNIP1, MICAL2, SKAP2, ZNF710, PCSK6, THAP3, RFX3, GAS7, EPS8L2, PXDN, IFNE, LRRC53, CD4, CELSR1, ARHGEF3, SMYD2
Column: ALZ-22-e72020-s004.xlsx-S11_apoe_daps-nearest_gene

Paper: PMC13797195 (part 1 of 2)
